Gene lists read by software from the paper's tables and supplementary files (Rummagene). Names were converted to human gene symbols, whatever the organism studied; row order is not kept.

Genes (8): CASP1 METTL14 METTL3 NLRP3 IL1B GSDMD IL18 WTAP
Column: 41419_2025_8019_MOESM1_ESM.pdf-3-Genes

Paper: PMC12500908
